Paper: PMC13634546
Source: Rummagene, which extracts columns of genes from supplementary tables. Genes are given as human symbols even where the study used another organism, and not in the table's order.

Column: ALR-16-1206-s002.docx-0-Gene
Genes (11): CDH26, CLC, CST1, CST2, FETUB, ITLN1, KCNJ16, NTRK1, POSTN, PTHLH, TRPM5

Column: ALR-16-1206-s002.docx-1-Gene
Genes (6): ALDH2, ALDH3A1, DCTPP1, EID2, KRT14, SCGB3A1
